Gene lists read by software from the paper's tables and supplementary files (Rummagene). Names were converted to human gene symbols, whatever the organism studied; row order is not kept.

Genes (5): EGFR, FGFR2, HSPG2, ITGA6, SDC2
Column: oncotarget-07-40135.nxml--VS_LSIL
Caption: this study (p>0.05 except for rs878949 and rs12668175 in HPV52), as shown in Table **2A**  The significant different SNP sites between ≥ HSIL and ≤ LSIL in single HPV16/18/52/58 positive subgroups≥HSILFGFR2HSPG2SDC2ITGA6EGFR

Paper: PMC5129998
